Paper: PMC10722709
Gene lists read by software from the paper's tables and supplementary files (Rummagene). Names were converted to human gene symbols, whatever the organism studied; row order is not kept.

Column: 12964_2023_Article_1385.nxml--RNA_processing
Caption: summarizes the connections of m6A to the processing of ncRNA (Fig. 3 and Table **2**)  The role of m6a modification in non-coding RNA processingmiRNA processingMETTL3METTL14ALKBH5HNRNPCNKAPTARBP2HNRNPA2B1lncRNA structurelncRNA stabilityVIRMAcircRNA biosynthesiscircRNA nuclear exportcircRNA translationcircRNA stabilization
Genes (8): ALKBH5, HNRNPA2B1, HNRNPC, METTL14, METTL3, NKAP, TARBP2, VIRMA
